Gene lists read by software from the paper's tables and supplementary files (Rummagene). Names were converted to human gene symbols, whatever the organism studied; row order is not kept.

Genes (5): CAD, CDA, DCK, GAPDH, UCK2
Column: 41375_2020_1003_MOESM1_ESM.docx-0-Gene
Caption: Cary, NC was used to perform statistical analysis including correlation analyses. Detailed method in “**Supplementary information**  Supplementary material

Paper: PMC7867667
